Paper: PMC11427276 (part 1 of 2)
Gene lists read by software from the paper's tables and supplementary files (Rummagene). Names were converted to human gene symbols, whatever the organism studied; row order is not kept.

Column: Table4.xlsx-Healthy_Up-Down-Supplemental_File_S4_Dynamic_gene_expression_directionality_via_HBSeq-HMM_FDR_0_01
Genes (116): ABCB4, ABCB6, ACTA2, ACTG2, ADD2, ADRB1, AKAP10, AKAP12, APH1B, APOLD1, ARAP3, ARMC7, AS3MT, ASB2, BTG1, C1QTNF1, CA2, CAPS, CAPZA2, CD177, CD55, CLU, CNTROB, CR2, CRACR2B, CRYGS, CTNNAL1, DACH1, DAXX, DCLK1, DMTN, DSCAML1, EPB41L3, EPN3, FABP7, FBLN2, FGF9, FKBP14, FKBP5, GJA1, GK5, GLDC, GPIHBP1, GRN, GYPA, HASPIN, HOXA9, HTRA3, IFRD2, IGFBP6, IL1B, IRAK3, KCNT1, KDM3B, KLHL30, LRRC17, MFAP5, MGP, MMP2, MPL, MTG1, MTSS1, MYBL2, MYO1G, NAGK, NFXL1, NOXA1, NRIP3, NYAP1, ODAD4, OLFML2B, PADI2, PAQR5, PAXIP1, PCOLCE, PHLPP2, PIK3R3, PNRC1, POMC, PPP1R3B, PPTC7, PROS1, PRPF3, PSME3, RESF1, RNASE6, RSPH1, RUFY2, RXFP4, S100A5, SACK1F, SAFB2, SLC16A4, SLC20A2, SLC22A14, SLC49A3, SLC6A3, SLIT3, SNX27, SOX6, SPOCD1, SYCP2, TAF4, TARP, THY1, TIMP4, TLR4, TMEM120B, TMEM51, TRIM3, TRIM37, U2SURP, UBAP2, VCAM1, WAC, ZBTB47

Column: Table4.xlsx-Healthy_Down-Down-Gene_Name
Genes (1514): ABCA13, ABCA3, ABCA6, ABCB8, ABCC3, ABCC5, ABHD1, ABHD17A, ABHD18, ABI3, ABLIM1, ACAD8, ACAP3, ACD, ACE, ACER2, ACHE, ACVR2B, ADAM11, ADAM19, ADAMDEC1, ADAMTS12, ADAMTS18, ADAMTS2, ADAMTSL5, ADAR, ADCK1, ADGRA3, ADGRB1, ADGRG3, ADGRL1, ADM, ADM2, ADNP, ADPRM, ADRA2A, AEBP2, AFAP1L2, AFF3, AFMID, AGAP1, AGAP2, AGMAT, AGO3, AGRN, AHSA1, AHSP, AKAP11, AKAP13, ALAS2, ALDH1A1, ALDH5A1, ALDH6A1, ALG6, ALKAL2, ALKBH8, ALPK1, ALPL, ALS2, AMN, AMPH, AMT, AMY2B, ANK1, ANKHD1, ANKRD13D, ANKRD22, ANKRD26, ANKRD33B, ANKRD34A, ANKRD42, ANKRD63, ANO8, ANO9, ANXA1, ANXA4, AOC3, AOX1, AP1AR, AP3M2, AP4S1, APOBEC3H, APTX, AQP1, ARAF, ARF3, ARFGAP2, ARFGEF2, ARFGEF3, ARG1, ARHGAP11A, ARHGAP12, ARHGAP15, ARHGAP21, ARHGAP32, ARHGAP33, ARHGAP5, ARHGEF10L, ARHGEF11, ARHGEF28, ARL11, ARL16, ARL5A, ARL5C, ARMCX5, ARMH2, ARPC4, ARRDC2, ASAP2, ASB1, ASCC1, ASIP, ASMT, ASPHD2, ASPM, ASS1, ASXL1, ASZ1, ATAD2, ATAD3A, ATG2B, ATM, ATP12A, ATP6V0E2, ATP8B4, ATP9A, ATR, ATRIP, ATRN, ATXN1, AUH, AURKC, AXDND1, B3GALNT2, B3GALT5, B3GAT1, BACE2, BACH2, BAG3, BATF2, BCAP31, BCAT2, BCKDK, BCL2L15, BDKRB1, BEND3, BEND4, BGN, BHLHE41, BID, BLOC1S6, BLTP1, BMPR1B, BMX, BPHL, BPI, BPNT1, BRAF, BRCA1, BRCC3, BRD10, BRD3, BRD4, BRI3BP, BRIP1, BSCL2, BTBD9, C1S, C3AR1, C4A, C5AR1, C7, CACNG4, CAD, CALHM6, CAMK1, CAMK2D, CAMK2N1, CAMKK1, CAMKK2, CAPN15, CAPN2, CAPN5, CARNS1, CASS4, CATSPERD, CAV1, CBLN3, CC2D1B, CCDC141, CCDC170, CCDC3, CCDC34, CCDC42, CCDC8, CCDC80, CCL1, CCL8, CCM2L, CCNB1IP1, CCNE2, CCNJL, CCNL2, CCNT1, CCR8, CD14, CD163L1, CD1A, CD209, CD24, CD244, CD27, CD274, CD2BP2, CD300LB, CD300LF, CD300LG, CD34, CD36, CD37, CD44, CD48, CD53, CD5L, CD68, CD84, CDC14B, CDC42SE2, CDC50A, CDC6, CDCA4, CDH1, CDH2, CDH20, CDH23, CDK17, CDK7, CDKN1B, CDO1, CDRT4, CEBPA, CEBPB, CEBPD, CEBPE, CELF1, CENPA, CENPI, CENPK, CENPN, CEP135, CEP164, CFAP53, CFAP54, CFAP97, CFB, CGAS, CHD1L, CHD2, CHD6, CHEK2, CHI3L2, CHMP4A, CHMP5, CHN1, CHPF2, CHRM3, CHST10, CHST15, CIRSR, CIT, CLASP1, CLASP2, CLCN2, CLDND1, CLEC10A, CLEC12A, CLEC1A, CLEC2B, CLEC3B, CLEC4E, CLEC6A, CLN6, CLPB, CLPX, CMKLR1, CMPK2, CMTM4, CMTM6, CMYA5, CNGB1, CNMD, CNNM2, CNPPD1, CNTNAP1, COL11A2, COL14A1, COL18A1, COL1A1, COL1A2, COL26A1, COL3A1, COL5A2, COL6A1, COL6A2, COLGALT1, COQ8B, CORO1B, CORO6, COX7A1, COX7B2, CPA5, CPLANE1, CPNE7, CPT1C, CPXM2, CRACDL, CRAT, CREB1, CREB3L2, CREBBP, CROCC, CRTAC1, CRTC2, CRYBG1, CSNK2B, CSPG4, CTDNEP1, CTNNA3, CTSK, CTSO, CTTNBP2NL, CTXN1, CUL4B, CXCL10, CXCL13, CXCL8, CXCR2, CYB561A3, CYB5D1, CYB5D2, CYBRD1, CYS1, CYSLTR2, CYTH3, DAGLB, DAPK2, DAPP1, DCAF16, DCAF17, DCK, DCLRE1A, DCLRE1B, DCLRE1C, DCN, DCTN5, DCXR, DDT, DDX19A, DECR2, DENND4A, DENR, DES, DGCR2, DHFR, DHRS12, DHRS7B, DHX36, DHX58, DIAPH1, DIRAS3, DLC1, DMAP1, DMBT1, DNA2, DNAH17, DNAH9, DNAJB11, DNAJB12, DNAJC1, DNAJC30, DNASE1, DNER, DNLZ, DNM1, DOK7, DPAGT1, DRC9, DSTYK, DTX2, DTX3L, DTX4, DUSP18, DUSP19, E2F3, E4F1, EARS2, ECM1, EEF1A1, EEF1B2, EFEMP1, EFR3A, EGFL8, EGLN1, EGR1, EHD4, EIF2S3, EIF3F, EIF3I, EIF4G2, EIF5A2, ELANE, ELAPOR2, ELF4, ELK4, ELL2, ELMO3, ELN, ELP5, EMB, EMILIN2, EML5, ENDOG, ENO3, ENTPD8, ENTR1, EPB41, EPB41L1, EPB42, EPSTI1, ERAP1, ERLIN1, ERN1, ERO1A, ERO1B, ESM1, ESPNL, EVA1A, EVPL, EXOC3L4, EXOC8, EXT2, F12, F13A1, F2RL1, F2RL2, F5, FAAH, FABP2, FADS1, FAF1, FAM110B, FAM111B, FAM133B, FAM171A1, FAM234B, FAM3B, FAM3C, FAM53A, FANCI, FAP, FARP2, FASTK, FAT1, FAXDC2, FBN1, FBP1, FBXL15, FBXO17, FBXO24, FBXO7, FBXO9, FCAR, FCER1G, FCHSD2, FCRL3, FEZ1, FGD6, FGL2, FHIP1B, FHOD1, FKRP, FLVCR1, FMO4, FMOD, FN1, FOXK1, FOXO3, FOXRED1, FOXRED2, FOXS1, FRMD4A, FRY, FSTL4, FUCA2, FUT7, FXYD3, FXYD4, G0S2, GABBR1, GALNT1, GALNT6, GAN, GANAB, GATA2, GCKR, GDF1, GEMIN4, GGA1, GGT1, GHDC, GIMAP5, GIPC3, GIPR, GK, GKAP1, GLB1L3, GNAL, GNB4, GNG4, GNG7, GOT1L1, GP1BA, GP5, GP9, GPCPD1, GPD1, GPLD1, GPR107, GPR162, GPRASP1, GPX3, GREB1, GRIA3, GSTM3, GTF2F2, GTF2H1, GTF3C3, GTPBP4, GTSE1, GVQW3, GYPB, GZMK, H2AX, H2AZ2, H2BC5, HAL, HAX1, HBA1, HBB, HBEGF, HBM, HDAC11, HDAC4, HELQ, HEMGN, HERC2, HERC3, HERC5, HGH1, HHLA2, HIC1, HIF1AN, HIP1, HIPK1, HMG20B, HNF4A, HNRNPA0, HOXC9, HS3ST6, HSD17B10, HSD17B3, HSD17B8, HSF4, HSPA12B, HSPA2, HSPA6, HSPBAP1, HSPE1, HSPH1, ICE1, ID1, IDO2, IFI27, IFI44, IFI44L, IFI6, IFIH1, IFIT2, IFITM1, IFITM2, IFNAR1, IFNAR2, IFT27, IGF2BP3, IGFBP1, IGFBP3, IGFBP5, IGFLR1, IGLL1, IL12B, IL16, IL17RA, IL17RE, IL18, IL1R1, IL1R2, IL22RA2, IL2RG, IL33R, IL3RA, IL4I1, IL4R, IL5RA, IL6R, IL7R, IMMP2L, IMPA1, IMPG2, INO80B, INO80D, INO80E, INPP4B, INPP5B, INTS6L, IPO11, IQANK1, IQGAP1, IRF2BP2, IRF4, IRF7, ISG15, ISY1, ISYNA1, ITGA1, ITGA2B, ITGA4, ITGAX, ITGB1, ITGB1BP2, ITGB3, JAK3, JAKMIP3, JCHAIN, JPT1, JRK, KANK2, KAT2B, KAT8, KCNA3, KCNC3, KCNE3, KCNH8, KCNJ16, KCNK13, KDELR2, KDM4B, KDM7A, KDSR, KHSRP, KIAA0513, KIAA1671, KIF13A, KIF13B, KIF20B, KIF21B, KIF23, KIF5C, KIF7, KIFC2, KIFC3, KIR2DS1, KIR3DL1, KIR3DL2, KIR3DS1, KIRREL3, KLF11, KLF13, KLF17, KLHL13, KLHL17, KLHL24, KLHL26, KLHL42, KLRB1, KLRF1, KLRK1, KMT2A, KMT2C, KMT2D, KMT5C, KPNA4, KRABD3, KREMEN1, KREMEN2, KRT23, KRTCAP2, KSR1, KYAT1, KYAT3, LACTB, LBR, LCP2, LDB1, LDLRAD4, LEPROT, LMF1, LNX1, LONRF3, LOXL3, LOXL4, LPAR3, LPAR5, LRATD1, LRBA, LRMDA, LRP11, LRP3, LRP4, LRP8, LRRC63, LRRC8A, LRRN3, LSM7, LSMEM1, LTF, LXN, LY6G6F, LY96, LYPD3, LYPD8, LYZ, LZTS3, MAD2L1, MAF, MAFB, MAFF, MAGI1, MAML2, MAN1A2, MAN2A2, MAN2C1, MAP3K10, MAP4K5, MAPK10, MAPK12, MAPK8IP3, MAPKBP1, MAPRE1, MARCO, MAST1, MAST3, MAVS, MBNL2, MBNL3, MCC, MCM10, MCUR1, ME2, MEAK7, MED17, MED28, MEF2B, MEIS3, METTL17, METTL18, MFSD2B, MGA, MGAM, MGAT3, MGAT4A, MIA, MICAL3, MID2, MIDN, MIER3, MIGA1, MILR1, MINDY2, MISFA, MISP, MISP3, MMP25, MMP3, MMP9, MOBP, MORC3, MPC1, MPND, MPO, MPP7, MPPE1, MPZL3, MROH6, MRPL28, MRPL40, MRPS15, MRPS25, MS4A2, MSANTD1, MSS51, MST1, MT-ND1, MT-ND4, MTBP, MTERF1, MTURN, MX1, MX2, MXD1, MYBL1, MYBPH, MYEF2, MYL11, MYO18A, MYO18B, MYO19, MYO1F, MYO5A, MYO9A, MYOF, MYORG, MYRFL, MYT1L, MYZAP, MZF1, N4BP1, N4BP2, NAA35, NAALADL1, NABP1, NAMPT, NAPB, NAT14, NAV3, NBEAL2, NCALD, NCKIPSD, NCOR2, NCR1, NCR3, NDC80, NDST1, NDST3, NDUFB6, NEK8, NEMP1, NETO2, NEURL4, NFAM1, NFAT5, NFIL3, NFS1, NHSL2, NIBAN1, NID1, NID2, NINL, NIPAL1, NIPAL2, NKTR, NLE1, NLK, NLRC3, NLRP3, NMB, NME8, NMI, NMNAT2, NMRAL1, NMT1, NMUR2, NNAT, NOP14, NOS3, NOTCH2, NOTCH4, NOX1, NOX5, NPAS2, NPDC1, NPHP3, NPTN, NRAP, NRGN, NRP1, NSMAF, NSMF, NSUN4, NT5C3A, NUCLEOLIN, NUDT16L1, NUDT7, NUDT8, NUFIP1, NUGGC, NUMA1, NUMB, NUMBL, NYX, OBI1, OCRL, OGA, OGDH, OGFOD2, OGFRL1, OGT, OOSP2, ORAI2, OSBP, OSBPL5, OSBPL6, OSCAR, OSM, P2RX1, P2RY14, PABPC1, PADI4, PAGR1, PAK3, PALM3, PAQR8, PATL1, PAXBP1, PBX2, PCBP1, PCBP2, PCBP3, PCDH1, PCDH17, PCDHGC3, PCGF5, PCID2, PCNA, PCOLCE2, PDCD1LG2, PDCD4, PDCL, PDE12, PDGFD, PDGFRA, PDK4, PDZD8, PDZK1, PDZRN3, PEAK1, PEX11G, PEX19, PFKFB3, PGA5, PGAP1, PGAP6, PGBD5, PGGHG, PGGT1B, PGLYRP1, PGLYRP4, PGM2L1, PGM5, PHACTR1, PHC3, PHF8, PHKB, PHKG1, PHLDB1, PHOSPHO1, PIAS2, PIAS4, PIEZO1, PIGA, PIGG, PIGW, PIP4K2B, PIP4K2C, PITPNA, PITPNB, PITPNM2, PIWIL2, PKHD1, PKLR, PKMYT1, PKP4, PLA2G4B, PLAUR, PLCB4, PLCG2, PLEKHA3, PLEKHA6, PLEKHA8, PLEKHG3, PLEKHG6, PLEKHG7, PLEKHH1, PLEKHM3, PLPP3, PLPPR5, PLXNB1, PML, PNISR, PNPT1, PODNL1, PODXL, POFUT3, POLK, POLR2C, POR, POSTN, POU2F2, PPP1R12B, PPP1R18, PPP1R3E, PRAG1, PRDM4, PRG3, PRKAR1B, PRKCG, PRKDC, PRKRIP1, PRMT6, PRMT7, PROCR, PROK2, PROX1, PRPF38B, PRPF6, PRR36, PRRT2, PRRT3, PRSS2, PRSS33, PRSS50, PRSS57, PSAP, PSMC3IP, PSMF1, PSMG3, PTBP3, PTGFRN, PTGR1, PTK2B, PTPN18, PTPN4, PTPN5, PTPN7, PTPRE, PTPRF, PTPRO, PTPRR, PTPRS, PTTG1, PTX3, PVRIG, PXDN, PYGM, PYGO2, PYM1, QRSL1, R3HCC1, R3HDM1, RAB11FIP3, RAB20, RAB3C, RAB44, RAB6B, RAB7B, RABEP2, RABGAP1L, RABGEF1, RAC2, RAD54B, RAD54L2, RALGAPA2, RAP1GAP2, RAPGEF2, RASA3, RB1, RBFA, RBM12, RBM15, RBM33, RBSN, RC3H1, RCCD1, RD3, REC8, RECQL4, REEP2, RELB, REPS2, RFX1, RGCC, RGL1, RGS20, RGS6, RGS9, RHCG, RHEX, RHNO1, RHOG, RIC3, RIN3, RNASEH2B, RNF10, RNF125, RNF138, RNF24, RNF31, RNF39, RNF4, RNF44, ROCK2, RPF1, RPH3A, RPL11, RPL17, RPL23A, RPRD2, RPS6, RPS6KA6, RPTOR, RSAD2, RSPH3, RSPO1, RTP4, RUFY3, RUNDC1, RWDD4, RYR3, S100A1, S100B, S1PR5, SAC3D1, SAG, SAMD9, SAMHD1, SANBR, SASH1, SAXO4, SCAI, SCAMP2, SCARF1, SCLY, SCN2A, SCN2B, SCNM1, SCRN3, SDSL, SEC16B, SEC24C, SEL1L3, SELENON, SELP, SEMA4B, SEMA4D, SEMA7A, SENP5, SEPSECS, SEPTIN10, SEPTIN5, SEPTIN7, SERBP1, SERINC2, SERINC4, SERPINB2, SERPINB4, SERPINC1, SERPIND1, SERPINE1, SERPINF1, SERTAD1, SETD2, SETD6, SETD7, SFI1, SFRP4, SFT2D2, SGK1, SH3TC1, SH3YL1, SHANK3, SHROOM4, SIDT1, SIDT2, SIGLEC1, SIGLEC11, SIGLEC5, SIGLEC8, SIK2, SIRPA, SIRPB1, SKAP2, SLAMF6, SLC12A7, SLC16A10, SLC16A11, SLC16A9, SLC18A2, SLC18B1, SLC20A1, SLC22A13, SLC22A23, SLC22A4, SLC22A5, SLC23A2, SLC24A3, SLC25A14, SLC25A37, SLC25A42, SLC26A6, SLC27A5, SLC29A4, SLC2A8, SLC2A9, SLC30A4, SLC30A6, SLC35A4, SLC35B4, SLC35D1, SLC35F2, SLC35F6, SLC36A4, SLC38A11, SLC38A4, SLC38A6, SLC39A2, SLC43A3, SLC45A4, SLC4A4, SLC5A3, SLC6A15, SLC8A1, SLC9A6, SLC9A7, SLCO2B1, SLCO4C1, SLFN11, SLIT1, SLX4IP, SMARCA5, SMARCD1, SMC1A, SMIM13, SMIM17, SMPD2, SMS, SMU1, SNAI3, SNAPC3, SNRNP27, SNRPN, SOCS1, SOD2, SOD3, SOWAHB, SOX15, SOX5, SP2, SP3, SPARC, SPART, SPATA20, SPATS2L, SPC25, SPEF2, SPIC, SPSB1, SPTA1, SPTB, SPTY2D1, SRGAP3, SRPK2, SRSF10, SSX5, ST6GAL1, STARD6, STAT2, STK11IP, STK4, STRADA, STRADB, STRN, STX1A, SUDS3, SULF2, SUPT5H, SURF6, SV2A, SV2C, SVIP, SYBU, SYCE1L, SYNE1, SYNGAP1, SYNJ2BP, SYT2, TAF1D, TAF2, TAF9B, TAP2, TARM1, TAS1R3, TASOR2, TBC1D10B, TCF4, TDRD10, TDRD7, TEDC1, TELO2, TENM4, TERT, TESK1, TET1, TEX2, TEX22, TFAP2C, TFF2, TGFB2, TGM2, TGM3, THAP3, THSD7B, TIAM2, TICAM1, TICRR, TIE1, TIGAR, TJP1, TLE2, TLE3, TLR6, TMA16, TMC4, TMC8, TMCO1, TMED8, TMEM123, TMEM127, TMEM131, TMEM186, TMEM205, TMEM223, TMEM238, TMEM256, TMEM268, TMEM87B, TMIGD3, TMPRSS2, TNFAIP1, TNFAIP6, TNFRSF1B, TNFSF10, TNFSF8, TNFSF9, TNKS, TNRC18, TNRC6C, TNXB, TOLLIP, TRAF5, TRAK2, TRAM2, TRANK1, TRAP1, TRAPPC12, TRDMT1, TREML1, TREX1, TREX2, TRIM15, TRIM25, TRIM5, TRIM65, TRIO, TRIP10, TRPM6, TSEN2, TSKU, TSLIG3C, TSPAN32, TSPOAP1, TSR3, TTBK2, TTC19, TTC31, TTLL5, TUB, TUBA1C, TUBB1, TUBD1, TUBGCP3, TUBGCP4, TUFT1, TULP2, TUT1, TXN2, TXNDC5, TXNL4A, TXNRD2, TYROBP, UBA6, UBA7, UBAC1, UBE2H, UBE2L6, UBL5, UBOX5, UBR1, UBR3, UBXN2A, UBXN7, UCHL1, UCHL3, UFM1, UFSP2, ULBP3, UPB1, UQCRB, UQCRQ, USE1, USF1, USP13, USP25, USP3, USP32, USP34, USP4, USP42, USP49, UST, UTRN, UXT, VAMP1, VASN, VAT1L, VAV1, VBP1, VCAN, VCP, VPS13B, VPS37C, VPS4A, VRK1, VSIG10, VSIG10L, VSIR, VSTM1, VTI1B, VWA3B, VWCE, VWF, WARS1, WARS2, WASL, WDFY3, WDR26, WDR31, WDR35, WDR54, WDR5B, WDR90, WDR97, WRAP73, XPO6, XRN2, YPEL4, YTHDF2, YTHDF3, ZBTB46, ZBTB9, ZC2HC1B, ZC3H13, ZC3H3, ZC3H6, ZC3HC1, ZCCHC2, ZCWPW1, ZDHHC13, ZDHHC2, ZDHHC24, ZFP41, ZFP91, ZFYVE28, ZFYVE9, ZHX3, ZKSCAN1, ZMYM3, ZNF205, ZNF214, ZNF217, ZNF226, ZNF282, ZNF318, ZNF365, ZNF436, ZNF484, ZNF503, ZNF512B, ZNF532, ZNF585A, ZNF609, ZNF613, ZNF644, ZNF664, ZNF677, ZNF696, ZNF704, ZNF75A, ZNF784, ZNF800, ZNF821, ZNF839, ZNF852, ZNF862, ZYX, ZZEF1

Column: Table4.xlsx-Healthy_Down-Up-Gene_Name
Genes (138): ACOD1, ADGRB2, ALMS1, ALOX15, ALOX5, ANKRD44, APRT, ARGLU1, ARID1B, ASGR2, ATAD1, BCL2L12, CAPNS1, CASP1, CCDC163, CCDC47, CD38, CD69, CDKL4, CLCN6, CLEC1B, CNPY2, COG1, CSGALNACT2, DAAM1, DAAM2, DCAF4, DNAJC10, DNAJC2, EDARADD, EEF1A2, EME2, ENHO, ETV2, FAM167B, FAM216B, FASTKD4, FCRL4, FLNB, FRRS1, GFI1B, GFRA1, GLOD5, GOSR1, GPAA1, GPBP1L1, GRSF1, H2AC6, HAAO, HEXIM1, HIVEP3, HPGD, HPSE, HSPB1, HUS1, IGDCC3, IL7, ITGB5, KANSL2, KCTD15, KYNU, L1CAM, LCAT, LRRC24, LRRK2, LY86, MAP6D1, MCF2L, MCRIP2, ME1, MED1, METTL27, MIB1, MKLN1, MRPS16, MTERF2, MTO1, MUC13, MYH14, NAA30, NEMP2, NGRN, NME4, NOTCH3, NSRP1, OAZ2, OCLN, OSBPL11, PET117, PEX11B, PHB2, PIK3C2B, PIM3, PITRM1, POLR2F, PSME1, PTPRK, RAPGEF1, RGS1, RHOBTB2, RING1, RPL35A, RPS6KA3, SCG5, SDF4, SIN3A, SLC60A1, SLC7A11, SLCO5A1, SMC4, SMPD3, SNRNP40, SPDEF, SPI1, SRF, SRFBP1, SRSF7, ST3GAL1, ST6GALNAC4, SVIL, TANK, TBL1X, TIPIN, TPCN2, TRA2A, TRIM34, TSEN34, TXNDC11, TYW5, VKORC1, VTA1, WDR59, WDR74, WIZ, XPA, ZFPM1, ZNF740, ZRANB3

Column: Table4.xlsx-Treated_1_Up-Down-Gene_Name
Genes (77): APRT, ARF6, ARL5C, ARPC5, BNIPL, C1QB, CCR1, CDK2, CENPN, CFP, CLDND2, COQ8B, CORO1B, DDX3X, DMAP1, DMKN, EARS2, ENO4, GREB1, GTPBP2, HASPIN, HSD17B3, IFIT5, IFITM3, IKZF1, IL2RB, INO80E, IRF1, LRP3, LRRCC1, MAVS, MCEMP1, MMP25, MRPL40, MS4A8, MTCH1, MTHFD2, NDUFAF1, OSM, PA2G4, PAPSS2, PIAS1, PILRA, PIP4K2A, PKM, PLCB3, PLXNA3, PRKAG1, PRPSAP2, RAB8A, RAMP3, RBM33, RGS11, RGS2, RNF112, RNF125, RUFY3, SEMA4F, SERINC4, SETD7, SFI1, SLC16A5, SP100, SP140, SPIRE2, STAB1, SYCP2, SYTL3, TMC8, TMEM87A, TNFAIP2, TNFSF10, TRAF3IP3, TRIP12, TTC39A, TUBB1, UBA7

Column: Table4.xlsx-Treated_1_Down-Down-Gene_Name
Genes (1307): ABCA10, ABCA13, ABCA2, ABCA3, ABCA6, ABCA7, ABCB4, ABCB8, ABCC3, ABCC5, ABHD16B, ABHD2, ACACB, ACAP3, ACE, ACER2, ACSL6, ACVR2B, ADA2, ADAM11, ADAM8, ADAMDEC1, ADAMTS2, ADAMTSL4, ADAMTSL5, ADAP1, ADCY9, ADD1, ADD2, ADGRF3, ADGRG3, ADM2, ADM5, ADNP, ADORA2B, ADRA2A, ADRB3, AGRN, AHSA1, AHSP, AIFM2, AKAP13, AKAP17A, AKAP9, AKT1S1, ALAS2, ALDH1A1, ALKBH8, ALPK1, ALPL, AMN, AMT, ANK1, ANKEF1, ANKH, ANKHD1, ANKRD13D, ANKRD22, ANKRD26, ANKRD33B, ANKRD34A, ANKRD63, ANO8, ANO9, ANXA4, AOX1, AP4S1, APOBEC3H, AQP1, ARAF, AREG, ARFGAP2, ARG1, ARHGAP12, ARHGAP21, ARHGAP32, ARHGAP4, ARHGAP5, ARHGAP9, ARHGEF10L, ARHGEF11, ARHGEF28, ARHGEF40, ARL16, ARMC12, ARMC8, ARMH2, ARPC4, ARRDC2, ARV1, ASB1, ASB2, ASCC1, ASIP, ASMT, ASPHD2, ASPM, ASRGL1, ASS1, ASXL1, ATAD1, ATAT1, ATP12A, ATP2B2, ATP5IF1, ATP9A, ATRIP, ATRN, ATXN1, ATXN3, ATXN7, AUH, AVL9, AXDND1, AXIN1, AZU1, B3GALNT2, BACH2, BATF2, BCKDK, BCL2L12, BCL3, BCO2, BEAN1, BGN, BHLHE41, BID, BIRC2, BLOC1S1, BLTP1, BLVRB, BMX, BNC2, BPGM, BPHL, BPI, BRCC3, BRD1, BRD4, BRI3BP, BRIP1, BRK1, BSCL2, BTBD6, BTBD9, BTG1, C1QA, C1R, C2, C5AR1, C7, CA2, CA9, CACNA2D1, CAMK1, CAMKK1, CAPN1, CAPN10, CAPN14, CAPN15, CAPN2, CAPN3, CAPN5, CARMIL2, CARNS1, CASP1, CASS4, CATSPERG, CAV1, CAVIN1, CBLN3, CC2D1B, CCDC102A, CCDC146, CCDC15, CCDC3, CCDC42, CCDC47, CCDC8, CCDC82, CCDC88B, CCDC93, CCDC9B, CCL5, CCL8, CCM2L, CCNI, CCNJL, CCNL1, CCNT1, CCPG1, CCR2, CCZ1, CD101, CD14, CD163L1, CD177, CD209, CD226, CD24, CD2BP2, CD300A, CD300E, CD300LB, CD300LG, CD34, CD36, CD55, CD5L, CD68, CD80, CDC14B, CDC42SE2, CDCA4, CDH2, CDH23, CDK7, CDKN1A, CDKN2A, CDO1, CEBPA, CEBPD, CELF1, CENPI, CEP135, CEP164, CFAP53, CFB, CFI, CGNL1, CHAC2, CHCHD2, CHD2, CHD6, CHEK2, CHI3L1, CHM, CHMP6, CHPF2, CHRM3, CIRSR, CIT, CKB, CLASP1, CLCN2, CLDND1, CLEC10A, CLEC12A, CLEC1A, CLEC1B, CLEC2B, CLEC3B, CLEC4D, CLN6, CLYBL, CMPK2, CMTM6, CNOT11, CNPPD1, CNPY3, COL14A1, COL18A1, COL1A1, COL1A2, COL26A1, COL3A1, COL4A1, COL5A2, COL5A3, COL6A3, COPB1, CPLANE1, CPNE2, CPNE7, CPT1C, CPXM2, CRACDL, CRACR2B, CRISPLD2, CROCC, CRYBG1, CRYGS, CRYZL1, CSAD, CSF2RA, CSKMT, CTDNEP1, CTDSPL2, CTNNA3, CTNND1, CTSF, CTSH, CTTNBP2NL, CUL1, CUL4B, CXCL8, CXCR2, CYB561A3, CYB5R2, CYBRD1, CYTH2, DAB2, DACH1, DAGLA, DAGLB, DBF4B, DCAF12, DCLRE1A, DCLRE1B, DCLRE1C, DCN, DCSTAMP, DCTN5, DDX42, DEF6, DEFB1, DEFB4A, DENND11, DENR, DHRS4, DHRS9, DHX36, DIAPH1, DIRAS3, DLC1, DLGAP4, DMBT1, DNA2, DNAAF4, DNAH14, DNAH17, DNAH9, DNAJA4, DNAJC30, DNER, DOCK9, DUSP16, DUSP19, DUSP23, DUSP26, DUSP6, DZIP1, EEF1A1, EEF1B2, EFEMP1, EFHD1, EFR3A, EGFL8, EID2, EIF3F, EIF4A1, EIF5, ELANE, ELAPOR2, ELK4, ELMO3, ELN, ELP5, EMB, EML5, EML6, EMP1, ENO3, EPAS1, EPB41L1, EPB42, EPHX2, EPSTI1, EREG, ERMAP, ERO1B, ESCO1, ESPNL, EVA1A, EXOC3L4, EXOC8, F2RL1, F5, FABP2, FAF1, FAF2, FAM107B, FAM133B, FAM135A, FAM167B, FAM168A, FAM171A1, FAM181B, FAM184B, FAM234B, FAM3B, FAM8A1, FAR1, FARP2, FASLG, FAXDC2, FBN1, FBXL5, FBXL8, FBXO24, FBXO9, FBXW8, FBXW9, FCGR1A, FCN1, FCRL3, FGD2, FGD6, FHDC1, FKRP, FLI1, FLNC, FLVCR1, FMO4, FN1, FOLR2, FOXO3, FOXQ1, FOXRED2, FOXS1, FREM1, FRY, FSCN1, FST, FUOM, FXYD3, G0S2, GABARAP, GABBR1, GADD45G, GAL3ST4, GALNT1, GANAB, GATA2, GATAD1, GBP5, GBP6, GCNA, GGA1, GGT1, GGT5, GIMAP5, GIPC3, GK5, GKAP1, GLB1L3, GLDC, GLP1R, GLT1D1, GLUL, GMPR, GNAL, GNG7, GNGT2, GOT1L1, GP1BA, GP9, GPAA1, GPAT3, GPATCH8, GPCPD1, GPD1, GPR107, GPR162, GPR84, GPRASP1, GPX3, GRB7, GRHL1, GRINA, GRSF1, GSAP, GSR, GSTK1, GTPBP3, GTPBP6, GVQW3, GYPA, GYPB, GZMB, H2AC15, H2AC19, HADHA, HAGHL, HAL, HAVCR2, HBA1, HBB, HBEGF, HBM, HBQ1, HBS1L, HCLS1, HDAC4, HELQ, HEMGN, HERC6, HES4, HFE, HHLA2, HIC1, HIP1, HMG20B, HOMER3, HOXC9, HPF1, HPSE, HS3ST6, HSD17B8, HSF4, HSPA12B, HSPA1A, HSPA2, HSPA6, HSPA8, HSPA9, HTATIP2, HTRA1, ICAM3, ICE1, IDH1, IDS, IFI27, IFI44, IFI44L, IFIH1, IFITM2, IFNAR1, IGLL1, IGSF3, IL12B, IL17RA, IL17RE, IL18RAP, IL1A, IL1B, IL1R2, IL2RA, IL33R, IL3RA, IL4I1, IL4R, IL6R, IL7, IL7R, IMMP2L, IMP4, IMPG2, INO80, INO80B, INO80D, INPP4B, INPP5K, INTS10, INTS6L, IPMK, IPO11, IRF2BP2, IRF7, ISG15, ISY1, ISYNA1, ITGA4, ITGA9, ITGAX, ITGB4, ITPKC, IVD, JAKMIP3, JPT1, KANSL2, KAT2B, KAT8, KATNBL1, KATNIP, KBTBD8, KCNC3, KCNJ16, KCNK13, KCP, KDM4B, KDM7A, KDR, KDSR, KHSRP, KIAA0513, KIAA1671, KIF21B, KIF7, KIFC2, KIFC3, KIR2DS1, KIR3DL2, KIR3DS1, KIRREL3, KLF9, KLHL30, KLHL42, KLRC1, KLRF2, KLRG1, KMO, KMT2A, KMT2C, KREMEN1, KRT23, LACTB, LATS1, LCN2, LCP2, LDB1, LDHA, LEMD3, LGALS1, LGALS8, LHFPL2, LINGO2, LMF1, LMO2, LNX1, LOXL3, LPAR3, LPCAT2, LRATD1, LRBA, LRMDA, LRP10, LRP11, LRP4, LRP5, LRRC58, LRRC61, LRRK2, LSMEM1, LTBP4, LTF, LUC7L, LXN, LY6G6F, LY86, LY96, LYPD3, LYPD8, MAD2L1, MADD, MAF, MAGED4B, MAGI1, MAK, MAMDC2, MAML2, MAN1A2, MAN2C1, MAP3K10, MAP3K4, MAP4K2, MAP4K5, MAPK11, MAPK12, MAPK13, MAPK8IP3, MAPKAPK2, MAPKBP1, MAPT, MARCHF2, MARCHF3, MARCO, MAST1, MAST2, MBD5, MBNL3, MCF2L, MCM10, MEAK7, MED22, MEFV, MEGF9, METTL17, METTL18, MFSD2B, MFSD6L, MGAM, MGP, MIB1, MIDN, MIER3, MINDY2, MISFA, MISP3, MMP2, MMP24OS, MMP3, MMP9, MMRN1, MOBP, MORC3, MORN4, MPO, MRC1, MRPL28, MRPL53, MRPS15, MS4A2, MSR1, MSS51, MST1, MT-ND4, MTERF1, MUC5AC, MVP, MX1, MX2, MYEF2, MYH3, MYH7, MYL9, MYO18A, MYO1F, MYO9A, MYO9B, MYOF, MZF1, N4BP1, NAA35, NAALADL1, NAPB, NATD1, NAV3, NCOR2, NCR3, NDST1, NDUFB6, NDUFS2, NEBL, NECTIN1, NEK8, NELFB, NFAM1, NFS1, NID2, NINL, NIPAL2, NKD2, NLE1, NLRC3, NLRP1, NLRP13, NLRP3, NMUR2, NNAT, NOS2, NOTCH3, NOTCH4, NPAS2, NPDC1, NPHP3, NPTN, NR4A2, NRAP, NSMAF, NSMF, NSUN4, NT5DC2, NUDT19, NUDT8, NUMB, NUMBL, NUP210L, NUP214, NUP50, NUPR1, NYX, OAZ2, OBI1, OCRL, ODR4, OGDH, OGFRL1, OLFM4, OPN3, OSBPL10, OSBPL5, OSBPL6, OSCAR, OSCP1, P2RX1, P2RY13, PACSIN1, PAMR1, PAQR5, PAQR8, PARD3, PARP8, PATL1, PAXBP1, PBX2, PCDH1, PCDH17, PCID2, PCMTD1, PCNA, PCOLCE, PDAP1, PDCD1LG2, PDGFRA, PDK4, PDLIM3, PDZD8, PEAK3, PEPD, PEX11B, PFKP, PGA5, PGAP2, PGAP6, PGGHG, PGLYRP4, PGM2L1, PGM5, PHACTR2, PHB2, PHF8, PHLDB1, PHTF1, PHYHD1, PIGQ, PIGW, PIP4K2B, PIP4K2C, PITPNA, PITPNB, PITPNC1, PITPNM2, PIWIL2, PKLR, PKMYT1, PKP4, PLA2G4B, PLA2G4F, PLA2R1, PLCG2, PLCL2, PLEKHA6, PLEKHA8, PLEKHH1, PLEKHM3, PLVAP, PLXNA1, PLXNB1, PLXND1, PML, PNPLA7, PODNL1, PODXL, POFUT3, POFUT4, POGLUT1, POLD2, POLK, PON3, POR, POU2F2, PPARA, PPIP5K2, PPP1R12B, PPP1R16A, PPP1R18, PPP1R3B, PPP1R3E, PRAM1, PRCP, PRDM16, PRG3, PRICKLE3, PRKAR1B, PRKCG, PRKDC, PRKRIP1, PRMT3, PROK2, PROX1, PRPF18, PRPF38B, PRR36, PRSS2, PRSS33, PRSS50, PRSS57, PRXL2A, PSAP, PSIP1, PSMC3IP, PSME1, PSME3, PTBP2, PTGFRN, PTK2B, PTOV1, PTPN18, PTPRG, PTPRS, PTTG1, PTX3, PURA, PXDN, PXYLP1, PYGM, PYGO2, QSER1, R3HCC1, R3HDM1, RAB3C, RAB3IL1, RAB40C, RAB44, RABEP2, RABGEF1, RABGGTB, RAET1G, RALGAPA2, RASGRP2, RBM15, RCBTB2, RCCD1, RD3, REC8, RELB, RFX2, RGCC, RGL2, RGS1, RGS6, RHAG, RHOD, RHOT2, RIC3, RIMBP3B, RINT1, RNASEH2B, RNF123, RNF138, RNF24, RNF25, RNF31, RNF39, RNF4, RNF43, ROCK2, ROR2, RPH3A, RPL17, RPL23A, RPS6KA6, RRAGC, RSAD2, RSBN1, RSPO1, RTP4, RUNDC1, RWDD4, RYR3, S100A12, S100A2, S100A9, S100B, SAFB2, SAG, SAMD1, SAMD10, SAMD9, SAMHD1, SAMSN1, SCAI, SCARF1, SCARF2, SCLY, SCN11A, SCN2A, SCN3A, SCN4B, SDF4, SDSL, SEC14L1, SEL1L3, SELENOP, SELP, SEMA4B, SEMA4D, SEMA6B, SENP2, SEPTIN10, SEPTIN5, SEPTIN7, SERBP1, SERPINB4, SERPINB8, SERPINC1, SERPIND1, SETD2, SETD5, SFT2D2, SGSH, SH2B2, SH3BGRL2, SH3GL3, SH3PXD2B, SH3TC1, SH3YL1, SHANK3, SHISA8, SHROOM4, SIGLEC1, SIGLEC11, SIGLEC5, SIGLEC8, SIRPA, SIRPB1, SIRPB2, SIRT2, SKAP2, SLC12A7, SLC16A11, SLC16A12, SLC20A1, SLC24A3, SLC25A14, SLC25A19, SLC25A20, SLC25A36, SLC25A42, SLC29A2, SLC29A4, SLC2A8, SLC30A4, SLC34A3, SLC35A2, SLC35B4, SLC35D1, SLC35D4, SLC35F6, SLC37A1, SLC38A6, SLC39A8, SLC43A3, SLC46A2, SLC49A3, SLC4A4, SLC5A3, SLC6A15, SLC8A1, SLC9A6, SLC9A7, SLCO2B1, SLCO4C1, SLFN11, SLX4IP, SMARCD1, SMARCD2, SMIM13, SMIM17, SMIM5, SMIM8, SMPDL3B, SMS, SNAI3, SNAPC4, SNRNP27, SNRPN, SNX18, SOCS1, SOCS3, SOD2, SORBS3, SOX15, SOX5, SOX6, SP2, SP3, SPARC, SPATA20, SPDEF, SPG11, SPI1, SPTA1, SPTB, SPTLC2, SREBF2, SRFBP1, SRGAP2, SRGAP3, SRSF10, SSH1, SSH3, SSTR1, SSTR2, SSX5, ST3GAL1, ST6GALNAC4, STAT2, STK10, STK4, STOML1, STX1A, STXBP1, STYK1, SULF2, SULT1C4, SUPT5H, SV2A, SYCE1L, SYNE1, SYNJ2BP, SYT7, TAB3, TAC3, TACC3, TAP2, TARBP1, TARM1, TARP, TARS1, TAS1R3, TCF12, TCF4, TDP1, TDRD10, TDRD9, TERF2, TESPA1, TET1, TFDP2, TFF2, TFIP11, TGFB2, TGM2, TGM3, THBS1, THUMPD3, THY1, TIAM2, TICAM1, TICRR, TIE1, TIGAR, TIPIN, TJP1, TLE2, TLR6, TLR8, TM9SF4, TMCC1, TMCC2, TMCO1, TMED8, TMEM127, TMEM150A, TMEM18, TMEM181, TMEM186, TMEM205, TMEM223, TMEM238, TMEM248, TMEM256, TMEM268, TMEM86A, TMEM87B, TMOD1, TMPRSS2, TNFRSF8, TNPO1, TNRC18, TNXB, TOB2, TOR1A, TP53I13, TPPP3, TRAFD1, TRAK2, TRAM2, TRANK1, TRAP1, TRAPPC12, TREM1, TREM2, TREX1, TREX2, TRIM15, TRIM47, TRIM5, TRIM65, TRIM7, TRIO, TRPM6, TRUB2, TSEN2, TSLIG3C, TSPAN32, TSR3, TSTD2, TTLL5, TUB, TUBG2, TUBGCP4, TUFT1, TUT1, TUT4, TXNRD2, TYW1, UAP1L1, UBA2, UBE2H, UBE2L3, UBOX5, UBR3, UBTF, UBXN7, UCHL1, UCHL3, UEVLD, UFM1, UFSP2, ULBP3, ULK3, UNC13D, UPP1, USE1, USP13, USP34, UST, UXT, VAMP1, VAMP2, VASN, VAT1L, VBP1, VIM, VPS13B, VPS37C, VPS4A, VPS72, VRK1, VSIG10, VSIG10L, VTI1B, VWA5A, VWCE, VWF, WASL, WDFY3, WDR12, WDR54, WDR59, WDR5B, WDR74, WDR90, WLS, WWC2, XRCC3, YBX3, YIPF6, YPEL4, YTHDF2, ZBTB42, ZC3H10, ZC3H18, ZC3H3, ZC3H4, ZC3HC1, ZDHHC7, ZFP36L2, ZFP41, ZFP57, ZFP91, ZFTRAF1, ZFYVE28, ZHX3, ZKSCAN1, ZMYND11, ZNF205, ZNF217, ZNF276, ZNF282, ZNF296, ZNF316, ZNF365, ZNF512B, ZNF550, ZNF576, ZNF585A, ZNF609, ZNF613, ZNF644, ZNF664, ZNF677, ZNF696, ZNF704, ZNF75A, ZNF8, ZNF821, ZNF830, ZNF852, ZNF862, ZNHIT3, ZSCAN4, ZYX, ZZEF1
